Paper: PMC9021638
Gene lists read by software from the paper's tables and supplementary files (Rummagene). Names were converted to human gene symbols, whatever the organism studied; row order is not kept.

Column: DataSheet1.docx-0-DNA
Caption: Click here for additional data file
Genes (18): ABL1, ABL2, ACVR1, AKT1, ALK, ASXL1, ASXL2, BRAF, CALR, CBL, CCND1, CCND3, CCR5, CDK4, CIC, CREBBP, CRLF2, CSF1R

Column: DataSheet1.docx-0-DNA_1
Caption: Click here for additional data file
Genes (17): CSF3R, CTNNB1, DAXX, DNMT3A, EGFR, EP300, ERBB2, ERBB3, ERBB4, ESR1, EZH2, FASLG, FBXW7, FGFR1, FGFR2, FGFR3, FLT3

Column: DataSheet1.docx-0-DNA_2
Caption: Click here for additional data file
Genes (17): GATA2, GNA11, GNAQ, H3-3A, H3C2, HDAC9, HRAS, IDH1, IDH2, IL7R, JAK1, JAK2, JAK3, KDM4C, KDR, KIT, KRAS

Column: DataSheet1.docx-0-DNA_3
Caption: Click here for additional data file
Genes (17): MAP2K1, MAP2K2, MET, MPL, MSH6, MTOR, MYC, MYCN, NCOR2, NOTCH1, NPM1, NRAS, NT5C2, PAX5, PDGFRA, PDGFRB, PIK3CA

Column: DataSheet1.docx-0-DNA_4
Caption: Click here for additional data file
Genes (17): PIK3R1, PPM1D, PTPN11, RAF1, RET, RHOA, SETBP1, SETD2, SH2B3, SH2D1A, SMO, STAT3, STAT5B, TERT, TPMT, USP7, ZMYM3

Column: DataSheet1.docx-0-DNA_5
Caption: Click here for additional data file
Genes (15): APC, ARID1A, ARID1B, ATRX, CDKN2A, CDKN2B, CEBPA, CHD7, CRLF1, DDX3X, DICER1, EBF1, EED, FAS, GATA1

Column: DataSheet1.docx-0-DNA_6
Caption: Click here for additional data file
Genes (15): GATA3, GNA13, ID3, IKZF1, KDM6A, KMT2D, MYOD1, NF1, NF2, PHF6, PRPS1, PSMB5, PTCH1, PTEN, RB1

Column: DataSheet1.docx-0-DNA_7
Caption: Click here for additional data file
Genes (14): NSD2, RUNX1, SMARCA4, SMARCB1, SOCS2, SUFU, SUZ12, TCF3, TET2, TP53, TSC1, TSC2, WT1, XIAP

Column: DataSheet1.docx-0-RNA
Caption: Click here for additional data file
Genes (19): ABL1, ABL2, AFF3, ALK, BCL11B, BCOR, BCR, BRAF, CAMTA1, CCND1, CIC, CREBBP, CRLF2, CSF1R, DUSP22, EGFR, ETV6, EWSR1, FGFR1

Column: DataSheet1.docx-0-RNA_1
Caption: Click here for additional data file
Genes (18): FGFR2, FGFR3, FLT3, FOSB, FUS, GLI1, GLIS2, HMGA2, JAK2, KAT6A, KMT2A, KMT2B, KMT2C, KMT2D, LMO2, MAML2, MAN2B1, MECOM

Column: DataSheet1.docx-0-RNA_2
Caption: Click here for additional data file
Genes (18): MEF2D, MET, MLLT10, MN1, MRTFA, MYB, MYBL1, MYH11, MYH9, NCOA2, NCOR1, NOTCH1, NOTCH2, NOTCH4, NPM1, NR4A3, NTRK1, NTRK2

Column: DataSheet1.docx-0-RNA_3
Caption: Click here for additional data file
Genes (18): NTRK3, NUP214, NUP98, NUTM1, NUTM2B, PAX3, PAX5, PAX7, PDGFB, PDGFRA, PDGFRB, PLAG1, RAF1, RANBP17, RARA, RECK, RELA, RET

Column: DataSheet1.docx-0-RNA_4
Caption: Click here for additional data file
Genes (18): NSD2, ROS1, RUNX1, SS18, SSBP2, STAG2, STAT6, TAL1, TCF3, TFE3, TP63, TSLP, TSPAN4, UBTF, USP6, YAP1, ZMYND11, ZNF384

Column: DataSheet1.docx-1-Unnamed_0
Caption: Click here for additional data file
Genes (13): AKT1, APC, BRAF, CTNNB1, EGFR, ERBB2, FGFR3, FLT3, GNA11, GNAQ, IDH1, JAK2, KIT

Column: DataSheet1.docx-2-KRAS
Caption: Click here for additional data file
Genes (8): MPL, NPM1, NRAS, PDGFRA, PIK3CA, PTEN, RET, TP53

Column: DataSheet1.docx-3-Gene
Caption: Click here for additional data file
Genes (32): APC, ASXL1, ASXL2, ATRX, BRAF, DDX3X, FBXW7, FLT3, IDH1, IDH2, IKZF1, JAK1, JAK3, KRAS, MET, MSH6, MTOR, NF1, NOTCH1, NPM1, NRAS, NT5C2, PAX5, PRPS1, PTEN, PTPN11, RUNX1, SMARCB1, STAT5B, TP53, TPMT, WT1
